Paper: PMC10854835
Source: Rummagene, which extracts columns of genes from supplementary tables. Genes are given as human symbols even where the study used another organism, and not in the table's order.

Column: cancers-16-00593.nxml-Table_A2-Gene
Genes (11): ASXL1, CBL, CSF3R, DNMT3A, JAK2, KRAS, NRAS, RUNX1, SRSF2, TET2, U2AF1
